Paper: PMC12356745 (part 4 of 8)
Source: Rummagene, which extracts columns of genes from supplementary tables. Genes are given as human symbols even where the study used another organism, and not in the table's order.

Column: 12015_2025_10896_MOESM2_ESM.pdf-209-MCM10
Genes (45): ACBD7 ARL5B BEND7 BMI1 C1QL3 CACNB2 CDNF COMMD3 CUBN DCLRE1C DNAJC1 EBLN1 FAM107B FAM171A1 FRMD4A HACD1 HSPA14 ITGA8 MALRD1 MEIG1 MINDY3 MLLT10 MRC1 MSANTD7 NEBL NMT2 NSUN6 OLAH PHYH PLXDC2 PRPF18 PTER RPP38 RSU1 SEPHS1 SKIDA1 SLC39A12 SPAG6 ST8SIA6 STAM SUV39H2 TMEM236 TRDMT1 UCMA VIM

Column: 12015_2025_10896_MOESM2_ESM.pdf-210-PIP4K2A; 12015_2025_10896_MOESM2_ESM.pdf-659-ENSG00000150867
Genes (44): ABI1 ACBD5 ANKRD26 APBB1IP ARHGAP12 ARHGAP21 ARMC3 BAMBI C10orf67 CCDC7 CREM CUL2 ENKUR EPC1 GAD2 GPR158 ITGB1 JCAD KIAA1217 KIF5B LYZL1 LYZL2 MAP3K8 MASTL MKX MPP7 MSRB2 MTPAP MYO3A NRP1 ODAD2 OTUD1 PARD3 PDSS1 PRTFDC1 PTCHD3 PTF1A RAB18 SVIL THNSL1 WAC YME1L1 ZEB1 ZNF438

Column: 12015_2025_10896_MOESM2_ESM.pdf-211-CCNY; 12015_2025_10896_MOESM2_ESM.pdf-660-ENSG00000108100
Genes (46): AGAP4 AGAP9 ALOX5 ANKRD30A ANTXRL ANXA8 ANXA8L1 BMS1 CSGALNACT2 CXCL12 DEPP1 FAM25G FXYD4 FZD8 GDF10 GDF2 GJD4 GPRIN2 HNRNPF MARCHF8 MSMB NCOA4 NPY4R OR13A1 PTPN20 RASGEF1A RASSF4 RBP3 RET SYT15 SYT15B TIMM23 TMEM72 WASHC2C ZFAND4 ZNF22 ZNF239 ZNF248 ZNF25 ZNF32 ZNF33A ZNF33B ZNF37A ZNF485 ZNF487 ZNF488

Column: 12015_2025_10896_MOESM2_ESM.pdf-212-NPY4R2; 12015_2025_10896_MOESM2_ESM.pdf-661-ENSG00000264717
Genes (44): A1CF AGAP6 ANK3 ARHGAP22 ASAH2 ASAH2B BICC1 C10orf53 C10orf71 CCDC6 CDK1 CHAT CISD1 CSTF2T DKK1 DRGX ERCC6 FAM13C FAM170B FAM25C FRMPD2 IPMK LRRC18 MAPK8 MBL2 MRLN OGDHL PARG PCDH15 PHYHIPL PRKG1 RHOBTB1 SGMS1 SLC16A9 SLC18A3 TFAM TIMM23B TMEM26 TMEM273 UBE2D1 VSTM4 WASHC2A WDFY4 ZWINT

Column: 12015_2025_10896_MOESM2_ESM.pdf-213-CABCOCO1; 12015_2025_10896_MOESM2_ESM.pdf-662-ENSG00000183346
Genes (45): ADO AIFM2 ARID5B ATOH7 CCAR1 COL13A1 CTNNA3 DDX21 DDX50 DNA2 DNAJC12 EGR2 EIF4EBP2 FAM241B HERC4 HK1 HKDC1 HNRNPH3 JMJD1C KIFBP LRRC20 LRRTM3 MACROH2A2 MYPN NEUROG3 NODAL NPFFR1 NRBF2 PBLD PPA1 REEP3 RTKN2 RUFY2 SAR1A SIRT1 SLC25A16 SRGN STOX1 SUPV3L1 TACR2 TET1 TSPAN15 TYSND1 VPS26A ZNF365

Column: 12015_2025_10896_MOESM2_ESM.pdf-214-gene_ENSG000; 12015_2025_10896_MOESM2_ESM.pdf-663-ENSG00000280401
Genes (40): ADAMTS14 AGAP5 ANAPC16 ANXA7 ASCC1 C10orf105 CDH23 CFAP70 CHCHD1 CHST3 DDIT4 DNAJB12 DNAJC9 ECD FAM149B1 MCU MICU1 MRPS16 MSS51 MYOZ1 NUDT13 OIT3 P4HA1 PALD1 PCBD1 PLA2G12B POFUT4 PPP3CB PRF1 PSAP SEC24C SGPL1 SLC29A3 SPOCK2 SYNPO2L TBATA UNC5B USP54 VSIR ZSWIM8

Column: 12015_2025_10896_MOESM2_ESM.pdf-215-NDST2
Genes (40): ADK ANXA11 AP3M1 CAMK2G CDHR1 COMTD1 DLG5 DUSP13A DUSP29 DYDC1 DYDC2 EIF5AL1 GHITM GPR15LG KAT6B KCNMA1 LRIT2 LRMDA MAT1A NRG3 NUTM2B NUTM2E PLAC9 PLAU POLR3A PPIF PRXL2A RPS24 SAMD8 SFTPA1 SFTPA2 SFTPD SH2D4B TMEM254 TSPAN14 VCL VDAC2 ZCCHC24 ZMIZ1 ZNF503

Column: 12015_2025_10896_MOESM2_ESM.pdf-216-RGR; 12015_2025_10896_MOESM2_ESM.pdf-665-ENSG00000148604
Genes (42): ACTA2 ADIRF ANKRD22 ATAD1 BMPR1A CCSER2 CH25H FAM25A FAS GLUD1 GRID1 HTR7 IFIT1 IFIT1B IFIT2 IFIT3 IFIT5 KIF20B KLLN LDB3 LIPA LIPF LIPJ LIPK LIPM LIPN LRIT1 MINPP1 MMRN2 NUTM2A NUTM2D OPN4 PANK1 PAPSS2 PTEN RNLS RPP30 SHLD2 SLC16A12 SNCG STAMBPL1 WAPL

Column: 12015_2025_10896_MOESM2_ESM.pdf-217-ANKRD1; 12015_2025_10896_MOESM2_ESM.pdf-666-ENSG00000148677
Genes (45): ACSM6 ALDH18A1 BLNK BTAF1 CC2D2B CCNJ CEP55 CPEB3 CYP26A1 CYP26C1 CYP2C18 CYP2C19 CYP2C8 CYP2C9 DNTT ENTPD1 EXOC6 FFAR4 FGFBP3 FRA10AC1 HECTD2 HELLS HHEX IDE KIF11 LGI1 MARCHF5 MYOF NOC3L OPALIN PCGF5 PDE6C PDLIM1 PIK3AP1 PLCE1 PPP1R3C RBP4 SLC35G1 SORBS1 TBC1D12 TCTN3 TLL2 TM9SF3 TNKS2 ZNF518A

Column: 12015_2025_10896_MOESM2_ESM.pdf-218-LCOR; 12015_2025_10896_MOESM2_ESM.pdf-667-ENSG00000196233
Genes (43): ABCC2 ANKRD2 ARHGAP19 AVPI1 BLOC1S2 C10orf62 CHUK CNNM1 COX15 CPN1 CRTAC1 CUTC CWF19L1 DNMBP ENTPD7 ERLIN1 EXOSC1 FRAT1 FRAT2 GOLGA7B GOT1 HOGA1 HPS1 HPSE2 LOXL4 MARVELD1 MMS19 MORN4 NKX2-3 PGAM1 PI4K2A PKD2L1 PYROXD2 R3HCC1L RRP12 SCD SFRP5 SLC25A28 SLIT1 UBTD1 WNT8B ZDHHC16 ZFYVE27

Column: 12015_2025_10896_MOESM2_ESM.pdf-219-SEC31B; 12015_2025_10896_MOESM2_ESM.pdf-668-ENSG00000075826
Genes (45): ACTR1A ARL3 ARMH3 AS3MT BORCS7 BTRC C10orf95 CNNM2 CUEDC2 CYP17A1 DPCD ELOVL3 FBXL15 FBXW4 FGF8 GBF1 HIF1AN HPS6 KAZALD1 KCNIP2 LBX1 LDB1 LZTS2 MRPL43 NDUFB8 NFKB2 NOLC1 NPM3 OGA PAX2 PDZD7 PITX3 POLL PPRC1 PSD SEMA4G SFXN2 SFXN3 SLC68A1 SLF2 SUFU TLX1 TRIM8 TWNK WBP1L

Column: 12015_2025_10896_MOESM2_ESM.pdf-220-NT5C2; 12015_2025_10896_MOESM2_ESM.pdf-669-ENSG00000076685
Genes (46): ACSL5 ADD3 ADRA2A ADRB1 ATP5MK BBIP1 CALHM1 CALHM2 CALHM3 CASP7 CFAP43 CFAP58 COL17A1 DCLRE1A DUSP5 GPAM GSTO1 GSTO2 HABP2 INA ITPRIP MXI1 NEURL1 NHLRC2 NRAP PCGF6 PDCD11 PDCD4 PLEKHS1 RBM20 RPEL1 SFR1 SH3PXD2A SHOC2 SLK SMC3 SMNDC1 SORCS1 SORCS3 STN1 TAF5 TCF7L2 TECTB VTI1A XPNPEP1 ZDHHC6

Column: 12015_2025_10896_MOESM2_ESM.pdf-221-CCDC186; 12015_2025_10896_MOESM2_ESM.pdf-670-ENSG00000165813
Genes (46): ABLIM1 AFAP1L2 ATE1 ATRNL1 BAG3 BTBD16 CACUL1 CCDC172 DENND10 EIF3A EMX2 ENO4 FAM204A FGFR2 FHIP2A GFRA1 GRK5 HSPA12A INPP5F KCNK18 MCMBP NANOS1 NSMCE4A PDZD8 PLEKHA1 PLPP4 PNLIP PNLIPRP1 PNLIPRP2 PNLIPRP3 PRDX3 PRLHR RAB11FIP2 RGS10 SEC23IP SFXN4 SHTN1 SLC18A2 SPMIP5 TACC2 TDRD1 TIAL1 TRUB1 VAX1 VWA2 WDR11

Column: 12015_2025_10896_MOESM2_ESM.pdf-222-ARMS2; 12015_2025_10896_MOESM2_ESM.pdf-671-ENSG00000254636
Genes (44): ABRAXAS2 ACADSB ADAM12 BCCIP BUB3 C10orf120 C10orf143 C10orf88 C10orf90 CHST15 CLRN3 CPXM2 CTBP2 CUZD1 DHX32 DMBT1 DOCK1 EBF3 EDRF1 EEF1AKMT2 FAM24A FAM24B FAM53B FANK1 FOXI2 GPR26 HMX2 HMX3 HTRA1 IKZF5 INSYN2A LHPP MGMT MKI67 MMP21 NKX1-2 NPS OAT PSTK PTPRE SPADH TEX36 UROS ZRANB1

Column: 12015_2025_10896_MOESM2_ESM.pdf-223-GLRX3
Genes (42): ADAM8 ADGRA1 B4GALNT4 BET1L BNIP3 CALY CFAP46 CIMAP1A CYP2E1 DPYSL4 ECHS1 FRG2B FUOM IFITM1 IFITM2 IFITM3 IFITM5 INPP5A JAKMIP3 KNDC1 LRRC27 MTG1 NKX6-2 NLRP6 PAOX PGGHG PPP2R2D PRAP1 PSMD13 PWWP2B RIC8A SCART1 SCGB1C1 SIRT3 SPRN STK32C SYCE1 TCERG1L TUBGCP2 UTF1 VENTX ZNF511

Column: 12015_2025_10896_MOESM2_ESM.pdf-224-PKP3; 12015_2025_10896_MOESM2_ESM.pdf-673-ENSG00000184363
Genes (45): ANO9 AP2A2 BRSK2 CD151 CDHR5 CEND1 CHID1 CRACR2B DEAF1 DRD4 DUSP8 EPS8L2 GATD1 HRAS IFITM10 IRF7 KRTAP5-1 KRTAP5-2 KRTAP5-3 KRTAP5-4 KRTAP5-5 KRTAP5-6 LMNTD2 LRRC56 MOB2 MUC2 MUC5AC MUC5B MUC6 PANO1 PHRF1 PIDD1 PNPLA2 POLR2L PTDSS2 RASSF7 RNH1 RPLP2 SCT SIGIRR SLC25A22 TALDO1 TMEM80 TOLLIP TSPAN4

Column: 12015_2025_10896_MOESM2_ESM.pdf-225-CTSD; 12015_2025_10896_MOESM2_ESM.pdf-674-ENSG00000117984
Genes (46): ART1 ART5 ASCL2 C11orf21 CARS1 CD81 CDKN1C CHRNA10 IGF2 INS INS-IGF2 KCNQ1 LSP1 MRGPRE MRGPRG MRPL23 NAP1L4 NUP98 OR52B4 OR52I1 OR52I2 OR52K1 OR52K2 OR52M1 OSBPL5 PGAP2 PHLDA2 PRR33 RHOG RRM1 SLC67A1 SSU72L1 SSU72L2 SSU72L3 SSU72L4 SSU72L5 STIM1 SYT8 TH TNNI2 TNNT3 TRIM21 TRPM5 TSPAN32 TSSC4 ZNF195

Column: 12015_2025_10896_MOESM2_ESM.pdf-226-TRIM68; 12015_2025_10896_MOESM2_ESM.pdf-675-ENSG00000167333
Genes (44): HBB HBD HBE1 HBG1 HBG2 MMP26 OR51A2 OR51A4 OR51A7 OR51B2 OR51B4 OR51B5 OR51B6 OR51C1 OR51D1 OR51E1 OR51E2 OR51F1 OR51F2 OR51G1 OR51G2 OR51I1 OR51I2 OR51L1 OR51M1 OR51Q1 OR51S1 OR51T1 OR51V1 OR52A1 OR52A5 OR52B6 OR52D1 OR52E1 OR52E2 OR52H1 OR52J3 OR52R1 TRIM34 TRIM5 TRIM6 TRIM6-TRIM34 UBQLN3 UBQLNL

Column: 12015_2025_10896_MOESM2_ESM.pdf-227-TRIM22; 12015_2025_10896_MOESM2_ESM.pdf-676-ENSG00000132274
Genes (46): APBB1 ARFIP2 C11orf42 CAVIN3 CCKBR CNGA4 DCHS1 DNHD1 FHIP1B HPX ILK MRPL17 OR10A2 OR10A4 OR10A5 OR2AG1 OR2AG2 OR2D2 OR2D3 OR52B2 OR52E4 OR52E5 OR52E6 OR52E8 OR52L1 OR52N1 OR52N2 OR52N4 OR52N5 OR52P1 OR52W1 OR56A1 OR56A3 OR56A4 OR56A5 OR56B1 OR56B2 OR56B4 OR6A2 RRP8 SMPD1 TAF10 TIMM10B TPP1 TRIM3 ZNF215

Column: 12015_2025_10896_MOESM2_ESM.pdf-228-ZNF214; 12015_2025_10896_MOESM2_ESM.pdf-677-ENSG00000149050
Genes (45): ADM AKIP1 AMPD3 ASCL3 C11orf16 CSNK2A3 CTR9 CYB5R2 DENND2B DENND5A DKK3 EIF3F EIF4G2 GALNT18 IPO7 IRAG1 LMO1 LYVE1 NLRP10 NLRP14 NRIP3 OLFML1 OR10A3 OR10A6 OR5P2 OR5P3 OVCH2 PPFIBP2 RBMXL2 RIC3 RNF141 RPL27A SBF2 SCUBE2 STK33 SWAP70 SYT9 TMEM41B TMEM9B TRIM66 TUB USP47 WEE1 ZBED5 ZNF143

Column: 12015_2025_10896_MOESM2_ESM.pdf-229-MICAL2; 12015_2025_10896_MOESM2_ESM.pdf-678-ENSG00000133816
Genes (46): ABCC8 BMAL1 BTBD10 C11orf58 CALCA CALCB COPB1 CYP2R1 FAR1 GTF2H1 HPS5 INSC KCNC1 KCNJ11 LDHA LDHAL6A LDHC MISFA MRGPRX3 MRGPRX4 MYOD1 NCR3LG1 NUCB2 OTOG PARVA PDE3B PIK3C2A PLEKHA7 PSMA1 PTH RASSF10 RPS13 RRAS2 SAA1 SAA2 SAA2-SAA4 SAA4 SAAL1 SERGEF SOX6 SPON1 TEAD1 TPH1 TSG101 UEVLD USH1C

Column: 12015_2025_10896_MOESM2_ESM.pdf-230-gene_ENSG000; 12015_2025_10896_MOESM2_ESM.pdf-679-ENSG00000279837
Genes (45): ANO3 ANO5 ARL14EP BBOX1 BDNF CCDC179 CCDC34 CSRP3 DBX1 DCDC1 DNAJC24 E2F8 EIF3M ELP4 FANCF FIBIN FSHB GAS2 HTATIP2 IGSF22 IMMP1L KCNA4 KIF18A LGR4 LIN7C LUZP2 METTL15 MPPED2 MRGPRX1 MRGPRX2 MUC15 NAV2 NELL1 PAX6 PRMT3 PTPN5 RCN1 SLC17A6 SLC5A12 SLC6A5 SPTY2D1 SVIP TMEM86A WT1 ZDHHC13

Column: 12015_2025_10896_MOESM2_ESM.pdf-231-CCDC73; 12015_2025_10896_MOESM2_ESM.pdf-680-ENSG00000186714
Genes (42): ABTB2 ACCS ACCSL ALKBH3 ALX4 API5 APIP C11orf91 C11orf96 CAPRIN1 CAT CD44 CD59 CD82 COMMD9 CSTF3 DEPDC7 EHF ELF5 EXT2 FBXO3 FJX1 HIPK3 HSD17B12 IFTAP KIAA1549L LDLRAD3 LMO2 LRRC4C NAT10 PAMR1 PDHX PRR5L PRRG4 QSER1 RAG1 RAG2 SLC1A2 TCP11L1 TRAF6 TRIM44 TTC17

Column: 12015_2025_10896_MOESM2_ESM.pdf-232-TSPAN18; 12015_2025_10896_MOESM2_ESM.pdf-681-ENSG00000157570
Genes (47): ACP2 AGBL2 AMBRA1 ARFGAP2 ARHGAP1 ATG13 C1QTNF4 CELF1 CHRM4 CHST1 CKAP5 CREB3L1 CRY2 CSTPP1 DDB2 DGKZ F2 FAM180B FNBP4 FREY1 HARBI1 KBTBD4 LARGE2 LRP4 MADD MAPK8IP1 MDK MTCH2 MYBPC3 NDUFS3 NR1H3 NUP160 OR4B1 PACSIN3 PEX16 PHF21A PRDM11 PSMC3 PTPMT1 PTPRJ RAPSN SLC35C1 SLC39A13 SPI1 SYT13 TP53I11 ZNF408

Column: 12015_2025_10896_MOESM2_ESM.pdf-233-OR4X2; 12015_2025_10896_MOESM2_ESM.pdf-682-ENSG00000172208
Genes (46): FOLH1 OR10AG1 OR4A15 OR4A16 OR4A47 OR4A5 OR4C11 OR4C12 OR4C13 OR4C15 OR4C16 OR4C3 OR4C45 OR4C46 OR4C5 OR4C6 OR4P4 OR4S1 OR4S2 OR4X1 OR5AS1 OR5D13 OR5D14 OR5D16 OR5D18 OR5D3 OR5F1 OR5I1 OR5J2 OR5L1 OR5L2 OR5T1 OR5T2 OR5T3 OR5W2 OR8H2 OR8H3 OR8I2 OR8J2 OR8J3 OR8K5 TRIM48 TRIM49B TRIM51 TRIM51G TRIM64C

Column: 12015_2025_10896_MOESM2_ESM.pdf-234-OR8H1; 12015_2025_10896_MOESM2_ESM.pdf-683-ENSG00000181693
Genes (41): APLNR BTBD18 CLP1 CNOT12 CTNND1 LRRC55 MED19 OR5AK2 OR5AL1 OR5AP2 OR5AR1 OR5M1 OR5M10 OR5M11 OR5M3 OR5M8 OR5M9 OR6Q1 OR8J1 OR8K1 OR8K3 OR8U1 OR8U3 OR9G1 OR9G4 OR9Q1 P2RX3 PRG2 PRG3 RTN4RL2 SELENOH SERPING1 SLC43A1 SLC43A3 SMTNL1 SSRP1 TIMM10 TMX2 UBE2L6 YPEL4 ZDHHC5

Column: 12015_2025_10896_MOESM2_ESM.pdf-235-OR9I1; 12015_2025_10896_MOESM2_ESM.pdf-684-ENSG00000172377
Genes (45): CBLIF CNTF DTX4 FAM111A FAM111B GLYAT GLYATL1 GLYATL1B GLYATL2 LPXN MPEG1 MRPL16 MS4A2 MS4A3 MS4A4A MS4A4E MS4A6A OOSP1 OOSP2 OOSP3 OOSP4A OOSP4B OR10Q1 OR10V1 OR10W1 OR1S1 OR1S2 OR4D10 OR4D11 OR4D6 OR4D9 OR5A1 OR5A2 OR5AN1 OR5B12 OR5B17 OR5B2 OR5B21 OR5B3 OR9Q2 OSBP PATL1 STX3 TCN1 ZFP91

Column: 12015_2025_10896_MOESM2_ESM.pdf-236-MS4A6E; 12015_2025_10896_MOESM2_ESM.pdf-685-ENSG00000166926
Genes (42): CCDC86 CD5 CD6 CPSF7 CYB561A3 DAGLA DDB1 FADS1 FADS2 FADS3 FEN1 LRRC10B MS4A1 MS4A10 MS4A12 MS4A13 MS4A14 MS4A15 MS4A18 MS4A5 MS4A7 MS4A8 MYRF PGA3 PGA4 PGA5 PRPF19 PTGDR2 RAB3IL1 SAXO4 SDHAF2 SLC15A3 SYT7 TKFC TMEM109 TMEM132A TMEM138 TMEM216 TMEM258 VPS37C VWCE ZP1

Column: 12015_2025_10896_MOESM2_ESM.pdf-237-BEST1; 12015_2025_10896_MOESM2_ESM.pdf-686-ENSG00000167995
Genes (43): AHNAK ASRGL1 B3GAT3 BSCL2 C11orf98 CHRM1 CSKMT EEF1G EML3 FTH1 GANAB GNG3 HNRNPUL2 INCENP INTS5 LBHD1 LRRN4CL MTA2 NXF1 POLR2G ROM1 SCGB1A1 SCGB1D1 SCGB1D2 SCGB1D4 SCGB2A1 SCGB2A2 SLC22A24 SLC22A25 SLC22A6 SLC22A8 SLC3A2 STX5 TAF6L TEX54 TMEM179B TMEM223 TTC9C TUT1 UBXN1 UQCC3 WDR74 ZBTB3

Column: 12015_2025_10896_MOESM2_ESM.pdf-238-SLC22A10
Genes (46): ATG2A ATL3 BAD CATSPERZ CCDC88B CDC42BPG COX8A DNAJC4 EHD1 ESRRA FERMT3 FKBP2 FLRT1 GPR137 KCNK4 LGALS12 MACROD1 MAP4K2 MARK2 MEN1 NAA40 NRXN2 NUDT22 OTUB1 PLAAT2 PLAAT3 PLAAT4 PLAAT5 PLCB3 PPP1R14B PRDX5 PYGM RASGRP2 RCOR2 RPS6KA4 RTN3 SF1 SLC22A11 SLC22A12 SLC22A9 SPINDOC STIP1 TRMT112 TRPT1 VEGFB ZFTA

Column: 12015_2025_10896_MOESM2_ESM.pdf-239-PPP2R5B; 12015_2025_10896_MOESM2_ESM.pdf-688-ENSG00000068971
Genes (43): AP5B1 ARL2 BATF2 CAPN1 CATSPERH CDC42EP2 CDCA5 CFL1 CTSW DPF2 EFEMP2 EHBP1L1 FAM89B FAU FRMD8 GPHA2 KAT5 KCNK7 LTBP3 MAJIN MAP3K11 MRPL49 MUS81 NAALADL1 OVOL1 PCNX3 POLA2 RELA RNASEH2C SAC3D1 SCYL1 SIPA1 SLC25A45 SNX15 SNX32 SPDYC SYVN1 TIGD3 TM7SF2 VPS51 ZFPL1 ZNHIT2 ZNRD2

Column: 12015_2025_10896_MOESM2_ESM.pdf-240-FIBP; 12015_2025_10896_MOESM2_ESM.pdf-689-ENSG00000172500
Genes (46): ACTN3 B4GAT1 BANF1 BBS1 BRMS1 C11orf68 C11orf86 CATSPER1 CCDC85B CCDC87 CCS CD248 CNIH2 CST6 CTSF DPP3 DRAP1 EIF1AD FOSL1 GAL3ST3 KDM2A KLC2 LRFN4 MRPL11 NPAS4 PACS1 PC PELI3 RAB1B RBM14 RBM14-RBM4 RBM4 RBM4B RCE1 RHOD RIN1 SART1 SF3B2 SLC29A2 SPTBN2 SYT12 TMEM151A TOP6BL TSGA10IP YIF1A ZDHHC24

Column: 12015_2025_10896_MOESM2_ESM.pdf-241-GRK2; 12015_2025_10896_MOESM2_ESM.pdf-690-ENSG00000173020
Genes (45): ACY3 AIP ALDH3B1 ALDH3B2 ANKRD13D C11orf24 CABP2 CABP4 CARNS1 CCND1 CDK2AP2 CHKA CLCF1 CORO1B CPT1A GAL GPR152 GSTP1 IGHMBP2 KMT5B LRP5 LTO1 MRGPRD MRGPRF MRPL21 MYEOV NDUFS8 NDUFV1 NUDT8 PITPNM1 POLD4 PPP1CA PPP6R3 PTPRCAP RAD9A RPS6KB2 SMIM38 SSH3 TBC1D10C TBX10 TCIRG1 TESMIN TMEM134 TPCN2 UNC93B1

Column: 12015_2025_10896_MOESM2_ESM.pdf-242-FGF19; 12015_2025_10896_MOESM2_ESM.pdf-691-ENSG00000162344
Genes (44): ANAPC15 ANO1 ARAP1 ARHGEF17 ATG16L2 CLPB CTTN DEFB108B DEFB131B DHCR7 FADD FAM168A FCHSD2 FGF3 FGF4 FOLR1 FOLR2 FOLR3 IL18BP INPPL1 KRTAP5-10 KRTAP5-11 KRTAP5-7 KRTAP5-8 KRTAP5-9 LAMTOR1 LRRC51 LRTOMT MRPL48 NADSYN1 NUMA1 P2RY2 P2RY6 PDE2A PHOX2A PLEKHB1 PPFIA1 RAB6A RELT RNF121 SHANK2 STARD10 TOMT XNDC1N

Column: 12015_2025_10896_MOESM2_ESM.pdf-243-COA4; 12015_2025_10896_MOESM2_ESM.pdf-692-ENSG00000181924
Genes (43): ACER3 AQP11 ARRB1 B3GNT6 C2CD3 CAPN5 CHRDL2 CLNS1A DGAT2 DNAJB13 EMSY GDPD4 GDPD5 GVQW3 KCNE3 KLHL35 LIPT2 LRRC32 MAP6 MOGAT2 MYO7A NEU3 OMP OR2AT4 P4HA3 PAAF1 PAK1 PGM2L1 POLD3 PPME1 RNF169 RPS3 SERPINH1 SLCO2B1 SPCS2 THAP12 TPBGL TSKU UCP2 UCP3 UVRAG WNT11 XRRA1

Column: 12015_2025_10896_MOESM2_ESM.pdf-244-RSF1
Genes (34): AAMDC ALG8 ANKRD42 CCDC81 CCDC83 CCDC89 CCDC90B CREBZF DDIAS DLG2 EED FAM181B FZD4 GAB2 HIKESHI INTS4 KCTD14 KCTD21 ME3 NARS2 NDUFC2 PCF11 PICALM PRCP PRSS23 RAB30 RAB38 SYTL2 TENM4 THRSP TMEM126A TMEM126B TMEM135 USP35

Column: 12015_2025_10896_MOESM2_ESM.pdf-245-CTSC
Genes (20): CEP295 CHORDC1 DEUP1 FAT3 GRM5 MTNR1B NAALAD2 NOX4 SLC36A4 SMCO4 TAF1D TRIM49 TRIM49C TRIM49D1 TRIM49D2 TRIM64 TRIM64B TRIM77 TYR UBTFL1

Column: 12015_2025_10896_MOESM2_ESM.pdf-246-C11orf54; 12015_2025_10896_MOESM2_ESM.pdf-695-ENSG00000182919
Genes (45): AMOTL1 ANGPTL5 ANKRD49 ARHGAP42 BIRC2 BIRC3 C11orf97 CCDC82 CEP126 CEP57 CFAP300 CNTN5 CWC15 ENDOD1 FAM76B FUT4 GPR83 HEPHL1 IZUMO1R JRKL KDM4D KDM4E KDM4F MAML2 MED17 MMP1 MMP10 MMP12 MMP13 MMP20 MMP27 MMP3 MMP7 MMP8 MRE11 MTMR2 PANX1 PGR PIWIL4 SESN3 SRSF8 TMEM123 TRPC6 VSTM5 YAP1

Column: 12015_2025_10896_MOESM2_ESM.pdf-247-DCUN1D5
Genes (46): AASDHPPT ACAT1 ALG9 ALKBH8 ARHGAP20 ATM BTG4 C11orf65 C11orf87 CARD16 CARD18 CASP1 CASP12 CASP4 CASP5 CFAP68 CRYAB CUL5 CWF19L2 DDI1 DDX10 DYNC2H1 ELMOD1 EXPH5 FDX1 FDXACB1 GRIA4 GUCY1A2 HOATZ HSPB2 KBTBD3 LAYN MSANTD4 NPAT PDGFD POGLUT3 POU2AF1 POU2AF2 POU2AF3 PPP2R1B RAB39A RDX SIK2 SLC35F2 SLN ZC3H12C

Column: 12015_2025_10896_MOESM2_ESM.pdf-248-HSPB2-C11orf; 12015_2025_10896_MOESM2_ESM.pdf-697-ENSG00000254445
Genes (42): ANKK1 APOA1 APOA4 APOA5 APOC3 BCO2 BUD13 C11orf52 C11orf71 CADM1 CLDN25 DIXDC1 DLAT DRD2 HTR3A HTR3B IL18 NCAM1 NKAPD1 NNMT NXPE1 NXPE2 NXPE4 PAFAH1B2 PCSK7 PIH1D2 PLET1 PTS RBM7 REXO2 SDHD SIDT2 SIK3 TAGLN TEX12 TIMM8B TMPRSS5 TTC12 USP28 ZBTB16 ZPR1 ZW10

Column: 12015_2025_10896_MOESM2_ESM.pdf-249-gene_ENSG000; 12015_2025_10896_MOESM2_ESM.pdf-698-ENSG00000280143
Genes (44): ARCN1 ATP5MG BACE1 BCL9L C2CD2L CD3D CD3E CD3G CENATAC CEP164 CXCR5 DDX6 DPAGT1 DSCAML1 FOXR1 FXYD2 FXYD6 FXYD6-FXYD2 H2AX HINFP HMBS HYOU1 IFT46 IL10RA JAML KMT2A MPZL2 MPZL3 PHLDB1 RNF214 RPS25 SCN2B SCN4B SLC37A4 SMIM35 TMEM25 TMPRSS13 TMPRSS4 TRAPPC4 TREH TTC36 UBE4A UPK2 VPS11

Column: 12015_2025_10896_MOESM2_ESM.pdf-250-ABCG4
Genes (47): ARHGEF12 BLID BSX C1QTNF5 CBL CLMP CRTAM DRC12 GRAMD1B GRIK4 HSPA8 JHY MCAM MFRP NECTIN1 NHERF4 NLRX1 OAF OR10D3 OR10G4 OR10G6 OR10G7 OR10G8 OR10G9 OR10S1 OR4D5 OR6M1 OR6T1 OR6X1 OR8D4 OR8G3 POU2F3 RNF26 SC5D SCN3B SORL1 TBCEL TBCEL-TECTA TECTA THY1 TLCD5 TMEM225 TRIM29 UBASH3B USP2 VWA5A ZNF202

Column: 12015_2025_10896_MOESM2_ESM.pdf-251-OR8G2P; 12015_2025_10896_MOESM2_ESM.pdf-700-ENSG00000181214
Genes (47): ACRV1 CCDC15 CDON CHEK1 DCPS DDX25 EI24 ESAM FEZ1 FOXRED1 FYRD1 HEPACAM HEPN1 HYLS1 MSANTD2 NRGN OR8A1 OR8B12 OR8B2 OR8B3 OR8B4 OR8B8 OR8D1 OR8D2 OR8G1 OR8G5 PANX3 PATE1 PATE2 PATE3 PATE4 PKNOX2 PUS3 ROBO3 ROBO4 RPUSD4 SIAE SIRAL1 SLC37A2 SPA17 SRPRA ST3GAL4 STT3A TIRAP TMEM218 VSIG10L2 VSIG2

Column: 12015_2025_10896_MOESM2_ESM.pdf-252-KIRREL3; 12015_2025_10896_MOESM2_ESM.pdf-701-ENSG00000149571
Genes (41): ACAD8 ADAMTS15 ADAMTS8 ADIPOR2 APLP2 ARHGAP32 B3GAT1 B4GALNT3 BARX2 CCDC77 ERC1 ETS1 FBXL14 FLI1 GLB1L2 GLB1L3 IGSF9B IQSEC3 JAM3 KCNJ1 KCNJ5 KDM5A NCAPD3 NFRKB NINJ2 NTM OPCML PRDM10 RAD52 SLC6A12 SLC6A13 SNX19 SPATA19 ST14 THYN1 TMEM45B TP53AIP1 VPS26B WNK1 WNT5B ZBTB44

Column: 12015_2025_10896_MOESM2_ESM.pdf-253-CACNA2D4; 12015_2025_10896_MOESM2_ESM.pdf-702-ENSG00000151062
Genes (43): AKAP3 ANO2 CACNA1C CCND2 CD27 CD9 CRACR2A DCP1B DYRK4 FERRY3 FGF23 FGF6 FKBP4 FOXM1 GALNT8 GAPDH IFFO1 ITFG2 KCNA1 KCNA5 KCNA6 LRTM2 LTBR MRPL51 NCAPD2 NDUFA9 NRIP2 NTF3 PARP11 PLEKHG6 PRMT8 RAD51AP1 RHNO1 SCNN1A TAPBPL TEAD4 TEX52 TIGAR TNFRSF1A TSPAN9 TULP3 VAMP1 VWF

Column: 12015_2025_10896_MOESM2_ESM.pdf-254-NOP2; 12015_2025_10896_MOESM2_ESM.pdf-703-ENSG00000111641
Genes (45): ACRBP ACSM4 APOBEC1 ATN1 C12orf57 C1R C1RL C1S C3AR1 CD163 CD163L1 CD4 CDCA3 CHD4 CLEC4C CLSTN3 COPS7A DPPA3 EMG1 ENO2 FOXJ2 GDF3 GNB3 GPR162 ING4 LAG3 LPAR5 LPCAT3 LRRC23 MLF2 NANOG NANOGNB P3H3 PEX5 PHB2 PIANP PTMS PTPN6 RBP5 SLC2A14 SLC2A3 SPSB2 TPI1 USP5 ZNF384

Column: 12015_2025_10896_MOESM2_ESM.pdf-255-NECAP1
Genes (43): A2M A2ML1 AICDA CD69 CLEC12A CLEC12B CLEC1A CLEC1B CLEC2A CLEC2B CLEC2D CLEC4A CLEC4D CLEC4E CLEC6A CLEC7A CLEC9A EIF2S3B FAM90A1 GABARAPL1 KLRB1 KLRC1 KLRC2 KLRC3 KLRC4 KLRC4-KLRK1 KLRD1 KLRF1 KLRF2 KLRG1 KLRK1 M6PR MAGOHB MFAP5 OLR1 PHC1 PZP RIMKLB STYK1 TAS2R7 TMEM52B YBX3 ZNF705A

Column: 12015_2025_10896_MOESM2_ESM.pdf-256-TAS2R8
Genes (43): APOLD1 ATF7IP BCL2L14 BORCS5 CDKN1B CREBL2 DDX47 DUSP16 EMP1 ETV6 FAM234B GPR19 GPRC5A GPRC5D GRIN2B GSG1 GUCY2C H2AJ H4C16 HEBP1 LRP6 MANSC1 PLBD1 PRB1 PRB2 PRB3 PRB4 PRH1 PRH2 PRR4 SMIM10L1 TAS2R10 TAS2R13 TAS2R14 TAS2R19 TAS2R20 TAS2R30 TAS2R31 TAS2R42 TAS2R43 TAS2R46 TAS2R50 TAS2R9

Column: 12015_2025_10896_MOESM2_ESM.pdf-257-WBP11
Genes (43): ABCC9 AEBP2 ARHGDIB ART4 BCAT1 C12orf60 C2CD5 CAPZA3 CMAS DERA DNAI7 EPS8 ERP27 ETNK1 GOLT1B GYS2 IAPP IRAG2 KCNJ8 LDHB LMO3 MGP MGST1 PDE3A PDE6H PIK3C2G PLCZ1 PLEKHA5 PTPRO PYROXD1 RECQL RERG RERGL SLC15A5 SLCO1A2 SLCO1B1 SLCO1B3 SLCO1C1 SMCO3 SOX5 SPX ST8SIA1 STRAP

Column: 12015_2025_10896_MOESM2_ESM.pdf-258-ETFRF1; 12015_2025_10896_MOESM2_ESM.pdf-707-ENSG00000205707
Genes (45): ALG10 ALG10B AMN1 BHLHE41 BICD1 BMAL2 C12orf71 CAPRIN2 CCDC91 CPNE8 DDX11 DENND5B DNM1L ERGIC2 ETFBKMT FAR2 FGD4 FGFR1OP2 H3-5 INTS13 IPO8 ITPR2 KIF21A KLHL42 KRAS LMNTD1 MANSC4 MED21 MRPS35 OVCH1 PKP2 PPFIBP1 PTHLH RASSF8 REP15 RESF1 SINHCAF SMCO2 SSPN STK38L SYT10 TM7SF3 TMTC1 TSPAN11 YARS2

Column: 12015_2025_10896_MOESM2_ESM.pdf-259-ABCD2; 12015_2025_10896_MOESM2_ESM.pdf-708-ENSG00000173208
Genes (43): ADAMTS20 AMIGO2 ANO6 ANP32D ARID2 ASB8 CCDC184 CNTN1 COL2A1 DBX2 ENDOU GXYLT1 H1-7 HDAC7 IRAK4 LRRK2 LYLDT1 MUC19 NELL2 OR10AD1 PCED1B PDZRN4 PFKM PPHLN1 PRICKLE1 PUS7L RAPGEF3 REDIC1 RPAP3 SCAF11 SENP1 SLC2A13 SLC38A1 SLC38A2 SLC38A4 SLC48A1 TMEM106C TMEM117 TWF1 VDR YAF2 ZCRB1 ZNF641

Column: 12015_2025_10896_MOESM2_ESM.pdf-260-OR8S1; 12015_2025_10896_MOESM2_ESM.pdf-709-ENSG00000284723
Genes (45): ADCY6 AQP2 AQP5 AQP6 ARF3 ASIC1 BCDIN3D C1QL4 CACNB3 CCNT1 COX14 DDN DDX23 DHH DNAJC22 DRC2 FAIM2 FAM186B FKBP11 FMNL3 GPD1 KANSL2 KCNH3 KMT2D LALBA LMBR1L MCRS1 NCKAP5L OR5BS1 PRKAG1 PRPF40B PRPH RACGAP1 RHEBL1 RND1 SMARCD1 SPATS2 SPMIP11 TMBIM6 TROAP TUBA1A TUBA1B TUBA1C WNT1 WNT10B

Column: 12015_2025_10896_MOESM2_ESM.pdf-261-CERS5; 12015_2025_10896_MOESM2_ESM.pdf-710-ENSG00000139624
Genes (46): ACVR1B ACVRL1 ANKRD33 ATF1 ATG101 BIN2 CELA1 CSRNP2 DAZAP2 DIP2B FAM186A FIGNL2 GALNT6 HIGD1C KRT5 KRT6A KRT6B KRT6C KRT7 KRT71 KRT72 KRT73 KRT74 KRT75 KRT80 KRT81 KRT82 KRT83 KRT84 KRT85 KRT86 LARP4 LETMD1 LIMA1 NR4A1 POU6F1 SCN8A SLC11A2 SLC4A8 SMAGP SMIM41 TAMALIN TFCP2 TMDD1 TMPRSS12 TMT1A

Column: 12015_2025_10896_MOESM2_ESM.pdf-262-KRT2
Genes (45): AAAS AMHR2 ATF7 ATF7-NPFF ATP5MC2 CALCOCO1 CSAD EIF4B ESPL1 HOXC10 HOXC11 HOXC12 HOXC13 HOXC4 HOXC5 HOXC6 HOXC8 HOXC9 IGFBP6 ITGB7 KRT1 KRT18 KRT3 KRT4 KRT76 KRT77 KRT78 KRT79 KRT8 MAP3K12 MYG1 NPFF PCBP2 PFDN5 PRR13 RARG SLC61A1 SMUG1 SOAT2 SP1 SP7 SPRYD3 TARBP2 TNS2 ZNF740

Column: 12015_2025_10896_MOESM2_ESM.pdf-263-CBX5; 12015_2025_10896_MOESM2_ESM.pdf-712-ENSG00000094916
Genes (45): BLOC1S1 CD63 CDK2 COPZ1 DCD DGKA DNAJC14 GDF11 GPR84 GTSF1 HNRNPA1 ITGA5 ITGA7 LACRT MMP19 MUCL1 NCKAP1L NEUROD4 NFE2 OR10A7 OR10P1 OR2AP1 OR6C1 OR6C2 OR6C3 OR6C4 OR6C6 OR6C65 OR6C68 OR6C70 OR6C74 OR6C75 OR6C76 OR9K2 ORMDL2 PDE1B PMEL PPP1R1A PYM1 RAB5B RDH5 SARNP TESPA1 TMT1B ZNF385A

Column: 12015_2025_10896_MOESM2_ESM.pdf-264-SUOX; 12015_2025_10896_MOESM2_ESM.pdf-713-ENSG00000139531
Genes (43): ACKR5 ANKRD52 APOF ATP5F1B BAZ2A CNPY2 COQ10A CS ERBB3 ESYT1 GLS2 HSD17B6 IKZF4 IL23A LRP1 MIP MYL6 MYL6B MYO1A NAB2 NABP2 NACA NEMP1 NXPH4 PA2G4 PAN2 PRIM1 PTGES3 RBMS2 RDH16 RNF41 RPL41 RPS26 SDR9C7 SLC39A5 SMARCC2 SPRYD4 STAT2 STAT6 TAC3 TIMELESS ZBTB39 ZC3H10

Column: 12015_2025_10896_MOESM2_ESM.pdf-265-SHMT2
Genes (40): AGAP2 ARHGAP9 ARHGEF25 ATP23 AVIL AVPR1A B4GALNT1 C12orf56 CDK4 COXFA4L2 CTDSP2 CYP27B1 DCTN2 DDIT3 DPY19L2 DTX3 EEF1AKMT3 GLI1 INHBC INHBE KICS2 KIF5A LRIG3 MARCHF9 MARS1 MBD6 METTL1 MON2 OS9 PIP4K2C PPM1H R3HDM2 RXYLT1 SLC16A7 SRGAP1 STAC3 TAFA2 TSFM TSPAN31 USP15

Column: 12015_2025_10896_MOESM2_ESM.pdf-266-XPOT; 12015_2025_10896_MOESM2_ESM.pdf-715-ENSG00000184575
Genes (38): BEST3 CAND1 CCT2 CNOT2 CPM CPSF6 DYRK2 FRS2 GNS GRIP1 HELB HMGA2 IFNG IL22 IL26 IRAK3 KCNMB4 LEMD3 LLPH LRRC10 LYZ MDM2 MSRB3 MYRFL NUP107 PTPRB PTPRR RAB3IP RAP1B RASSF3 SAXO6 SLC35E3 TBC1D30 TBK1 TMBIM4 TSPAN8 WIF1 YEATS4

Column: 12015_2025_10896_MOESM2_ESM.pdf-267-LGR5; 12015_2025_10896_MOESM2_ESM.pdf-716-ENSG00000139292
Genes (45): ACSS3 ALX1 ATXN7L3B BBS10 CAPS2 CCDC59 CEP290 CSRP2 E2F7 FAABTP GLIPR1 GLIPR1L1 GLIPR1L2 KCNC2 KRR1 LIN7A LRRIQ1 METTL25 MGAT4C MYF5 MYF6 NAP1L1 NAV3 NTS OSBPL8 OTOGL PAWR PHLDA1 PPFIA2 PPP1R12A PTPRQ RAB21 RASSF9 RLIG1 SLC6A15 SYT1 TBC1D15 THAP2 TMTC2 TPH2 TRHDE TSPAN19 ZC3H11D ZDHHC17 ZFC3H1

Column: 12015_2025_10896_MOESM2_ESM.pdf-268-TMTC3
Genes (43): AMDHD1 ANKS1B APAF1 ATP2B1 BTG1 CCDC38 CCER1 CDK17 CEP83 CFAP54 CRADD DCN DUSP6 EEA1 ELK3 EPYC FGD6 GALNT4 GARIN6 HAL IKBIP KERA KITLG LTA4H LUM METAP2 MRPL42 NDUFA12 NEDD1 NR2C1 NTN4 NUDT4 PLEKHG7 PLXNC1 POC1B SLC25A3 SNRPF SOCS2 TMCC3 TMPO UBE2N USP44 VEZT

Column: 12015_2025_10896_MOESM2_ESM.pdf-269-gene_ENSG000; 12015_2025_10896_MOESM2_ESM.pdf-718-ENSG00000279148
Genes (45): ACTR6 ALDH1L2 ANO4 APPL2 ARL1 ASCL1 BLTP3B C12orf42 C12orf75 CHPT1 CHST11 CKAP4 DEPDC4 DRAM1 EID3 GAS2L3 GLT8D2 GNPTAB HCFC2 HSP90B1 IGF1 MYBPC1 NFYB NOPCHAP1 NR1H4 NT5DC3 NUAK1 NUP37 PAH PARPBP PMCH SCYL2 SLC17A8 SLC41A2 SLC5A8 SPIC STAB2 SYCP3 TCP11L2 TDG TXNRD1 UQCC6 UTP20 WASHC3 WASHC4

Column: 12015_2025_10896_MOESM2_ESM.pdf-270-POLR3B; 12015_2025_10896_MOESM2_ESM.pdf-719-ENSG00000013503
Genes (43): ABTB3 ACACB ALKBH2 ANAPC7 ANKRD13A ARPC3 ASCL4 ATP2A2 C12orf76 CMKLR1 CORO1C CRY1 DAO FAM216A FAM222A FICD FOXN4 GIT2 GLTP GPN3 IFT81 ISCU KCTD10 MMAB MTERF2 MVK MYO1H PRDM4 PWP1 RFX4 RIC8B SART3 SELPLG SSH1 SVOP TCHP TMEM119 TMEM263 TRPV4 UBE3B UNG USP30 WSCD2

Column: 12015_2025_10896_MOESM2_ESM.pdf-271-VPS29; 12015_2025_10896_MOESM2_ESM.pdf-720-ENSG00000111237
Genes (43): ACAD10 ALDH2 ATXN2 BRAP CCDC63 CFAP73 CUX2 DDX54 DRC10 DTX1 ERP29 HECTD4 HVCN1 LHX5 MAP1LC3B2 MAPKAPK5 MED13L MYL2 NAA25 OAS1 OAS2 OAS3 PHETA1 PLBD2 PPP1CC PPTC7 PTPN11 RAD9B RASAL1 RBM19 RITA1 RPH3A RPL6 SDS SDSL SH2B3 SLC8B1 TBX3 TBX5 TCTN1 TMEM116 TPCN1 TRAFD1

Column: 12015_2025_10896_MOESM2_ESM.pdf-272-SPRING1
Genes (44): ACADS BICDL1 C12orf43 CABP1 CCDC60 CIT COQ5 COX6A1 DYNLL1 FBXO21 FBXW8 GATC GCN1 HNF1A HRK HSPB8 KSR2 MLEC MSI1 NOS1 OASL P2RX7 PEBP1 PLA2G1B POP5 PRKAB1 PXN RAB35 RFC5 RNF10 RNFT2 RPLP0 SIRT4 SPPL3 SRRM4 SRSF9 SUDS3 TAOK3 TESC TMEM233 TRIAP1 UNC119B VSIG10 WSB2

Column: 12015_2025_10896_MOESM2_ESM.pdf-273-P2RX4
Genes (41): ABCB9 ANAPC5 ARL6IP4 B3GNT4 BCL7A CAMKK2 CCDC62 CDK2AP1 CFAP251 CLIP1 DENR DIABLO HCAR1 HCAR2 HCAR3 HIP1R HPD IL31 KDM2B KMT5A KNTC1 LRRC43 MLXIP MORN3 MPHOSPH9 MTRFR OGFOD2 ORAI1 PITPNM2 PSMD9 RHOF RILPL2 RNF34 RSRC2 SBNO1 SETD1B SNRNP35 TMEM120B VPS33A VPS37B ZCCHC8

Column: 12015_2025_10896_MOESM2_ESM.pdf-274-RILPL1
Genes (19): AACS ATP6V0A2 BRI3BP CCDC92 DDX55 DHX37 DNAH10 EIF2B1 GTF2H3 NCOR2 RFLNA SCARB1 SLC15A4 TCTN2 TMED2 TMEM132B TMEM132C UBC ZNF664

Column: 12015_2025_10896_MOESM2_ESM.pdf-275-GLT1D1
Genes (16): ADGRD1 DDX51 EP400 FBRSL1 FZD10 GALNT9 MMP17 NOC4L PIWIL1 PUS1 RAN RIMBP2 SFSWAP STX2 TMEM132D ULK1

Column: 12015_2025_10896_MOESM2_ESM.pdf-276-LRCOL1; 12015_2025_10896_MOESM2_ESM.pdf-725-ENSG00000204583
Genes (39): ANHX ANKLE2 CHFR CRYL1 EEF1AKMT1 FGF9 GJA3 GJB2 GJB6 GOLGA3 IFT88 IL17D LATS2 MICU2 MPHOSPH8 MRPL57 P2RX2 PGAM5 POLE PSPC1 PXMP2 SACS SAP18 SGCG SKA3 TNFRSF19 TPTE2 TUBA3C XPO4 ZDHHC20 ZMYM2 ZMYM5 ZNF10 ZNF140 ZNF26 ZNF268 ZNF605 ZNF84 ZNF891

Column: 12015_2025_10896_MOESM2_ESM.pdf-277-MIPEP; 12015_2025_10896_MOESM2_ESM.pdf-726-ENSG00000027001
Genes (41): ALOX5AP AMER2 ATP12A ATP8A2 C1QTNF9 C1QTNF9B CDK8 CDX2 CPAP FLT1 FLT3 GPR12 GSX1 GTF3A HMGB1 KATNAL1 LNX2 MTIF3 MTMR6 MTUS2 NUP58 PABPC3 PAN3 PARP4 PDX1 POLR1D POMP RASL11A RNF17 RNF6 RPL21 SHISA2 SLC46A3 SLC7A1 SPATA13 UBE2L5 UBL3 URAD USP12 USPL1 WASF3

Column: 12015_2025_10896_MOESM2_ESM.pdf-278-MEDAG
Genes (42): ALG5 B3GLCT BRCA2 CCDC169 CCNA1 COG6 CSNK1A1L DCLK1 ELF1 EXOSC8 FOXO1 FREM2 FRY HSPH1 KBTBD6 KL LHFPL6 MAB21L1 MRPS31 N4BP2L1 N4BP2L2 NBEA NHLRC3 PDS5B POSTN PROSER1 RFC3 RFXAP RXFP2 SERTM1 SLC25A15 SMAD9 SOHLH2 SPART STARD13 STOML3 SUPT20H TEX26 TRPC4 UFM1 WBP4 ZAR1L
